Source: Rummagene, which extracts columns of genes from supplementary tables. Genes are given as human symbols even where the study used another organism, and not in the table's order.

Genes (84): ADA, ARTN, AXIN1, CASP8, CCL11, CCL19, CCL2, CCL20, CCL23, CCL25, CCL28, CCL4, CCL7, CD244, CD274, CD40, CD5, CD6, CDCP1, CSF1, CST5, CX3CL1, CXCL1, CXCL10, CXCL11, CXCL5, CXCL6, CXCL8, CXCL9, DNER, FGF19, FGF21, FGF23, FGF5, FLT3LG, GDNF, HGF, IL10, IL10RA, IL10RB, IL12B, IL13, IL15RA, IL17A, IL17C, IL18, IL18R1, IL1A, IL2, IL20, IL20RA, IL22RA1, IL24, IL2RB, IL33, IL4, IL5, IL6, IL7, KITLG, LIF, LIFR, LTA, MMP1, MMP10, NGF, NRTN, NTF3, OSM, S100A12, SIRT2, SLAMF1, STAMBP, SULT1A1, TGFA, TNF, TNFRSF11B, TNFRSF9, TNFSF10, TNFSF11, TNFSF12, TNFSF14, TSLP, VEGFA
Column: 6644708.f1.xlsx-Supplementary_Table_4-Unnamed_1; 6644708.f1.xlsx-Supplementary_Table_5-Unnamed_2; 6644708.f1.xlsx-Supplementary_Table_9-Unnamed_1

Paper: PMC12303634
